Paper: PMC5901496
Source: Rummagene, which extracts columns of genes from supplementary tables. Genes are given as human symbols even where the study used another organism, and not in the table's order.

Column: 1415-4757-GMB-41-01-2017-0075.nxml--Gene
Caption: compared to the control group; IL13RA1 expression showed no significant difference between the two groups(**Table 5**)  RT-PCR results of the candidate genesAMI groupCYP4F3TBL1XR1GBGT1USP25FDFT1RORAIL13RA1
Genes (7): CYP4F3, FDFT1, GBGT1, IL13RA1, RORA, TBL1XR1, USP25

Column: 1415-4757-GMB-41-01-2017-0075.nxml--Gene_Symbol
Genes (23): ABCC4, ADM, C4A, CXCL5, DZIP3, ENOSF1, FGFR1OP2, FPR1, G0S2, GBGT1, KRT23, LIN7A, MBOAT7, MMP25, NMT2, PI3, PRKCI, PTGS2, SLAIN2, SLPI, SMIM14, THBD, TNFRSF10C
